Gene lists read by software from the paper's tables and supplementary files (Rummagene). Names were converted to human gene symbols, whatever the organism studied; row order is not kept.

Genes (612): ABCD3, ACAD9, ACADVL, ACIN1, ACO2, ACOT7, ACOX1, ACSL3, ACTA1, ACTN4, ACTR3, ACTR6, ADAR, AFDN, AFG3L2, AHCY, AHNAK, AK3, AKAP8L, AKR1A1, ALDH3A2, ALDH5A1, ALDH6A1, ALDH7A1, ALDH9A1, ALDOA, ALG5, ALYREF, ANXA1, ANXA2, ANXA5, AP2B1, AP2M1, AP2S1, AP3D1, AP3M1, ARPC2, ARPC4-TTLL3, ATP1A1, ATP5F1A, ATP5F1B, ATP5F1C, ATP5IF1, ATP5ME, ATP5MF, ATP5PB, ATP5PD, ATP5PF, ATP5PO, ATRX, ATXN2L, BAG2, BANF1, BAZ1A, BAZ2A, BCAT2, BCKDHB, BCLAF1, BLVRA, BMI1, BPTF, BRD1, BRD8, BRIX1, BRMS1L, BRPF3, CALM2, CALR, CAMK2D, CANX, CAPNS1, CAPZA1, CAPZA2, CAST, CBX3, CCAR2, CCDC12, CCNT1, CCNT2, CCT2, CCT3, CCT6A, CCT8, CDC5L, CDK11A, CEBPZ, CENPV, CFDP1, CFL1, CHCHD3, CHD2, CHERP, CHMP1B, CHMP5, CHRAC1, CHTOP, CKB, CLTA, CLTB, CLTC, COPA, COPZ1, COX6C, CPNE1, CPSF7, CPT2, CRABP2, CREBBP, CS, CSTF2, CTNNA1, CTTN, CYB5R3, D2HGDH, DAP3, DBI, DCPS, DDX1, DDX17, DDX24, DDX39A, DDX47, DDX5, DHX30, DHX33, DLD, DNAJB11, DSG2, DSP, DSTN, DUT, DYNC1H1, EBNA1BP2, ECHS1, ECI1, ECI2, EEF1A1, EEF1B2, EEF1G, EEF2, EFTUD2, EGLN1, EHHADH, EIF3A, EIF3I, EIF3L, EIF4B, EIF5A, ELOA, ENAH, ENO1, EP300, EPHX1, EPRS1, ERO1B, ERP29, ERP44, ETFA, ETFB, EXOC4, EXOSC10, EXOSC9, EZR, FAF2, FASN, FBXO11, FH, FIP1L1, FLNB, FOXK2, FRA10AC1, FUBP1, GAPDH, GART, GFM2, GGCX, GLB1, GLUD1, GNA11, GNAI1, GOT2, GPI, GRPEL1, GSR, GSTK1, GTF2I, GTPBP4, H1-0, H1-10, H1-2, H1-5, H2AC14, H2AC6, H2BC11, H2BC12, H2BC13, H2BC14, H2BC15, H2BC18, H2BC3, H2BC5, H3C2, H4C8, HADH, HADHA, HBB, HCFC1, HDAC1, HDAC2, HDLBP, HEXB, HINT1, HK1, HMGA1, HMGB1, HMGB2, HMGCL, HMOX2, HNRNPA1, HNRNPA2B1, HNRNPA3, HNRNPAB, HNRNPC, HNRNPD, HNRNPDL, HNRNPF, HNRNPH1, HNRNPH3, HNRNPL, HNRNPM, HNRNPR, HNRNPU, HNRNPUL1, HSD17B12, HSD17B4, HSP90AA1, HSP90AB1, HSP90B1, HSPA5, HSPA8, HSPA9, HSPD1, HSPE1, HTATIP2, HTATSF1, HYOU1, IARS2, IDH1, IDH2, IDH3A, IDH3B, IGF2R, IK, ILF3, IMPDH2, ING5, INTS4, IPO7, IQGAP1, ITGB1, ITGB4, ITPR3, JADE2, KARS1, KAT6A, KAT6B, KDM1B, KMT2A, KMT2C, KPNB1, KRR1, KRT18, KTN1, LAP3, LARS2, LASP1, LBR, LDHA, LDHB, LGALS1, LIMA1, LIMS1, LMAN1, LMNA, LMNB1, LMO7, LONP1, LRPPRC, LSM12, MACROH2A1, MAGOH, MANF, MAT2A, MATR3, MCF2, ME2, MEAF6, MECR, MED16, MED17, MED6, MED9, MFAP1, MRE11, MRPS22, MRPS7, MRPS9, MRRF, MRTO4, MSI2, MTA2, MTPAP, MTPN, MYH10, MYH9, MYO1C, MYO1D, MYO6, NAA50, NACA2, NAP1L1, NAP1L4, NARS2, NDUFA8, NDUFC2, NDUFS5, NELFB, NHP2, NIPBL, NKAP, NLN, NME1, NME2, NOLC1, NOP58, NPM1, NQO1, NSMCE2, NSRP1, NUCLEOLIN, NUDT21, NUMA1, NUP153, NUP188, OGDH, OLA1, OPA1, ORC1, P4HB, PABPC1, PABPN1, PARK7, PARVA, PCK2, PDCD5, PDHA1, PDHB, PDIA3, PDIA4, PDIA6, PDLIM1, PDPK1, PDS5A, PEX2, PFDN5, PFN2, PGAM1, PGK1, PGM2, PGM3, PHF5A, PKM, PLEC, PLIN3, PNPT1, PODXL, POLD3, POLR2A, POLRMT, PPA2, PPHLN1, PPIA, PPIB, PPIF, PPIG, PPIL2, PPIL4, PPL, PPP1CA, PPP1CB, PPP4R3A, PRDX1, PRDX3, PRKCSH, PRKDC, PRP4K, PRPF19, PRPF8, PSIP1, PSMA3, PSMA4, PSMA5, PSMA6, PSMB3, PSMC2, PSMC5, PSMC6, PSMD3, PSMD7, PSME3, PTBP1, PTCD3, PTGES3, PTMA, PTMS, PUM1, PUM3, PWP2, RAB2A, RAB5C, RAD21, RAE1, RAI1, RAN, RANBP1, RANBP2, RB1, RBM14, RBM17, RBM5, RBMX, RCC2, RFC1, RPA1, RPL10, RPL10A, RPL11, RPL12, RPL13A, RPL14, RPL18, RPL18A, RPL19, RPL22L1, RPL23, RPL26, RPL27, RPL27A, RPL29, RPL3, RPL30, RPL32, RPL35, RPL37A, RPL38, RPL4, RPL5, RPL6, RPL7, RPL9, RPN2, RPS10, RPS11, RPS12, RPS17, RPS19, RPS20, RPS21, RPS24, RPS25, RPS28, RPS3A, RPS4X, RPS7, RPSA, RSL1D1, RTRAF, S100A10, S100A4, SACM1L, SAFB, SAMHD1, SARNP, SAT1, SCP2, SDHA, SERBP1, SERPINH1, SET, SF1, SF3A1, SFPQ, SH3PXD2B, SHMT1, SHMT2, SKIL, SKP1, SLC1A5, SLC25A3, SLC25A4, SLC25A5, SLC25A6, SLC2A1, SLTM, SLU7, SMARCA4, SMARCA5, SMARCD1, SMC3, SMC5, SNRNP200, SNRNP70, SNRPA, SNRPA1, SNRPC, SNRPF, SOD2, SON, SOX9, SPCS2, SPG7, SPTBN1, SRP14, SRP9, SRPRA, SRRM1, SRRM2, SRSF1, SRSF2, SRSF4, SRSF6, SRSF7, SSB, SSRP1, STIP1, SUDS3, SUPT16H, SYF2, SYNCRIP, SYNRG, TAF1B, TALDO1, TBCA, TCF7L2, TCOF1, TCP1, TECR, TEX10, TFG, THOC2, THRAP3, TKT, TMED10, TMED2, TMEM43, TMF1, TMPO, TNPO1, TOP1, TOP1MT, TOP2A, TPI1, TPR, TPT1, TRAP1, TRIM28, TST, TUBB4B, TUFM, TXLNA, TXN, TXNDC5, U2AF1, U2AF2, U2SURP, UBA52, UBE2I, UBE2N, UGDH, UGGT1, UIMC1, UTP23, VAPA, VAPB, VCP, VDAC1, VDAC2, VDAC3, VRK1, WBP11, WDR33, WDR75, WDR82, XPC, XPO1, XRCC1, XRCC5, XRCC6, XRN2, YARS1, YBX1, YWHAE, YWHAG, YWHAQ, ZC3H13, ZC3H14, ZFC3H1, ZMAT2, ZMYM3, ZMYM4, ZNF280C, ZRANB2
Column: oncotarget-07-53471-s006.xlsx-Node_information-Node_name
Caption: sites exhibiting both increased and decreased modifications (Figure 9D). These data are listed in **Supplementary Table S5**

Genes (519): ABCD3, ACAD9, ACADVL, ACOT7, ACOX1, ACSL3, ACTA1, ACTN4, ACTR3, ADAR, AFDN, AHNAK, AK3, AKAP8L, ALDH3A2, ALDH5A1, ALDH6A1, ALDH7A1, ALDH9A1, ALDOA, ALG5, ALYREF, ANXA1, ANXA2, ANXA5, AP2B1, AP2M1, AP2S1, AP3D1, AP3M1, ARPC2, ARPC4-TTLL3, ATP5F1A, ATP5F1B, ATP5F1C, ATP5IF1, ATP5ME, ATP5MF, ATP5PB, ATP5PD, ATP5PF, ATP5PO, ATRX, ATXN2L, BAG2, BANF1, BAZ1A, BAZ2A, BCAT2, BCKDHB, BCLAF1, BLVRA, BPTF, BRIX1, BRPF3, CALM2, CALR, CAMK2D, CANX, CAPZA2, CAST, CBX3, CCAR2, CCDC12, CCNT1, CCNT2, CCT2, CCT3, CCT8, CDC5L, CDK11A, CENPV, CFDP1, CFL1, CHD2, CHERP, CHMP1B, CHTOP, CKB, CLTB, CLTC, COPA, COX6C, CPSF7, CPT2, CRABP2, CREBBP, CS, CSTF2, CTNNA1, CTTN, CYB5R3, D2HGDH, DAP3, DBI, DDX17, DDX24, DDX39A, DDX47, DHX30, DNAJB11, DSP, DUT, DYNC1H1, EBNA1BP2, ECHS1, ECI1, ECI2, EEF1A1, EEF1B2, EEF1G, EEF2, EFTUD2, EGLN1, EIF3A, EIF3I, EIF3L, EIF4B, EIF5A, ELOA, ENAH, ENO1, EP300, EPRS1, ERO1B, ERP44, ETFA, ETFB, EXOSC10, EXOSC9, EZR, FAF2, FASN, FBXO11, FH, FIP1L1, FLNB, FOXK2, FRA10AC1, FUBP1, GAPDH, GART, GFM2, GLB1, GLUD1, GNAI1, GOT2, GPI, GRPEL1, GSTK1, GTPBP4, H1-0, H1-10, H1-2, H1-5, H2AC14, H2AC6, H2BC11, H2BC12, H2BC13, H2BC14, H2BC15, H2BC18, H2BC3, H2BC5, H3C2, H4C8, HADH, HADHA, HBB, HCFC1, HDAC1, HDAC2, HINT1, HK1, HMGA1, HMGB1, HMGB2, HMGCL, HNRNPA1, HNRNPA2B1, HNRNPA3, HNRNPAB, HNRNPC, HNRNPD, HNRNPDL, HNRNPF, HNRNPH1, HNRNPH3, HNRNPL, HNRNPM, HNRNPR, HNRNPU, HNRNPUL1, HSD17B12, HSD17B4, HSP90AA1, HSP90AB1, HSP90B1, HSPA5, HSPA8, HSPA9, HSPD1, HSPE1, HTATIP2, HYOU1, IARS2, IDH1, IDH2, IDH3A, IDH3B, IGF2R, IK, ILF3, IMPDH2, ING5, INTS4, IPO7, IQGAP1, ITGB1, ITPR3, JADE2, KARS1, KAT6A, KAT6B, KMT2A, KPNB1, KRT18, KTN1, LBR, LDHA, LDHB, LIMA1, LIMS1, LMAN1, LMNA, LMO7, LONP1, LRPPRC, MACROH2A1, MAGOH, MANF, MAT2A, MATR3, MCF2, ME2, MEAF6, MED16, MED6, MED9, MFAP1, MRE11, MRPS7, MRPS9, MRRF, MRTO4, MSI2, MTA2, MTPAP, MTPN, MYH10, MYO1C, MYO1D, MYO6, NAA50, NACA2, NAP1L4, NARS2, NDUFA8, NDUFS5, NELFB, NHP2, NKAP, NLN, NME2, NOLC1, NOP58, NPM1, NQO1, NUCLEOLIN, NUDT21, NUMA1, NUP153, NUP188, OGDH, OLA1, OPA1, ORC1, P4HB, PABPC1, PABPN1, PARK7, PARVA, PDCD5, PDHA1, PDHB, PDIA3, PDIA4, PDIA6, PDLIM1, PDPK1, PDS5A, PEX2, PFDN5, PGAM1, PGK1, PGM2, PGM3, PHF5A, PKM, PLEC, PNPT1, PODXL, POLD3, POLR2A, PPA2, PPHLN1, PPIA, PPIB, PPIG, PPIL2, PPP1CA, PPP4R3A, PRDX1, PRDX3, PRKCSH, PRKDC, PRP4K, PRPF19, PRPF8, PSIP1, PSMA3, PSMA5, PSMA6, PSMB3, PSMC2, PSMC5, PSMC6, PSMD3, PSMD7, PSME3, PTBP1, PTCD3, PTGES3, PTMA, PUM1, PUM3, PWP2, RAB2A, RAB5C, RAD21, RAE1, RAN, RANBP1, RANBP2, RB1, RBM14, RBM17, RBM5, RBMX, RCC2, RFC1, RPL10, RPL10A, RPL11, RPL12, RPL13A, RPL14, RPL18, RPL18A, RPL19, RPL22L1, RPL23, RPL26, RPL27, RPL27A, RPL29, RPL3, RPL30, RPL32, RPL35, RPL37A, RPL38, RPL4, RPL5, RPL7, RPL9, RPN2, RPS10, RPS11, RPS12, RPS17, RPS19, RPS20, RPS21, RPS24, RPS25, RPS28, RPS3A, RPS4X, RPS7, RPSA, RSL1D1, RTRAF, S100A10, S100A4, SACM1L, SAFB, SARNP, SAT1, SCP2, SDHA, SERBP1, SERPINH1, SET, SF1, SFPQ, SHMT1, SHMT2, SKP1, SLC1A5, SLC25A4, SLC25A5, SLC25A6, SLC2A1, SLTM, SLU7, SMARCA4, SMARCA5, SMARCD1, SMC3, SMC5, SNRNP200, SNRNP70, SNRPA, SNRPA1, SNRPC, SNRPF, SOD2, SON, SPCS2, SPTBN1, SRP14, SRP9, SRPRA, SRRM1, SRRM2, SRSF1, SRSF2, SRSF4, SRSF6, SRSF7, SSB, SSRP1, STIP1, SUDS3, SYF2, SYNCRIP, SYNRG, TALDO1, TBCA, TCF7L2, TCOF1, TCP1, TEX10, THOC2, THRAP3, TKT, TMED10, TMED2, TMEM43, TMPO, TNPO1, TOP1, TOP1MT, TOP2A, TPI1, TPR, TPT1, TRAP1, TST, TUBB4B, TUFM, TXLNA, TXN, TXNDC5, U2AF1, U2AF2, U2SURP, UBA52, UBE2I, UGGT1, UIMC1, UTP23, VAPA, VAPB, VCP, VDAC1, VDAC2, VDAC3, WBP11, WDR33, WDR75, WDR82, XPC, XPO1, XRCC5, XRCC6, XRN2, YARS1, YBX1, YWHAE, YWHAG, YWHAQ, ZC3H13, ZFC3H1, ZMAT2, ZMYM3, ZNF280C
Column: oncotarget-07-53471-s006.xlsx-network_information-node1
Caption: sites exhibiting both increased and decreased modifications (Figure 9D). These data are listed in **Supplementary Table S5**

Genes (499): ACAD9, ACADVL, ACIN1, ACO2, ACOX1, ACTA1, ACTN4, ACTR3, ACTR6, ADAR, AFDN, AFG3L2, AHCY, AK3, AKR1A1, ALDH3A2, ALDH5A1, ALDH7A1, ALDH9A1, ALDOA, ALYREF, ANXA1, ANXA2, ANXA5, AP2B1, AP2M1, AP2S1, AP3D1, ARPC2, ATP1A1, ATP5F1A, ATP5F1B, ATP5F1C, ATP5IF1, ATP5ME, ATP5MF, ATP5PB, ATP5PD, ATP5PO, ATRX, BANF1, BCKDHB, BMI1, BPTF, BRD1, BRD8, BRIX1, BRMS1L, BRPF3, CALM2, CALR, CAMK2D, CANX, CAPNS1, CAPZA1, CAPZA2, CBX3, CCAR2, CCDC12, CCNT1, CCNT2, CCT2, CCT3, CCT6A, CCT8, CDC5L, CEBPZ, CENPV, CFL1, CHCHD3, CHD2, CHERP, CHMP5, CHRAC1, CHTOP, CKB, CLTA, CLTB, CLTC, COPZ1, COX6C, CPNE1, CPSF7, CPT2, CREBBP, CS, CSTF2, CTNNA1, D2HGDH, DCPS, DDX1, DDX17, DDX24, DDX39A, DDX47, DDX5, DHX33, DLD, DNAJB11, DSG2, DSP, DSTN, DUT, DYNC1H1, EBNA1BP2, ECHS1, ECI1, ECI2, EEF1A1, EEF1B2, EEF1G, EEF2, EFTUD2, EHHADH, EIF3A, EIF3I, EIF4B, EIF5A, ENO1, EP300, EPHX1, EPRS1, ERO1B, ERP29, ERP44, ETFB, EXOC4, EXOSC10, EXOSC9, EZR, FAF2, FASN, FH, FIP1L1, FRA10AC1, GAPDH, GFM2, GGCX, GLB1, GLUD1, GNA11, GNAI1, GOT2, GPI, GRPEL1, GSR, GTF2I, GTPBP4, H1-10, H1-2, H2AC14, H2AC6, H2BC11, H2BC12, H2BC13, H2BC14, H2BC15, H2BC3, H2BC5, H3C2, H4C8, HADH, HADHA, HBB, HCFC1, HDAC1, HDAC2, HDLBP, HEXB, HINT1, HK1, HMGA1, HMGB1, HMGB2, HMGCL, HMOX2, HNRNPA1, HNRNPA2B1, HNRNPA3, HNRNPC, HNRNPD, HNRNPDL, HNRNPF, HNRNPH1, HNRNPH3, HNRNPL, HNRNPM, HNRNPR, HNRNPU, HNRNPUL1, HSP90AA1, HSP90AB1, HSP90B1, HSPA5, HSPA8, HSPA9, HSPD1, HSPE1, HTATSF1, HYOU1, IARS2, IDH1, IDH2, IDH3A, ILF3, IMPDH2, ING5, IPO7, IQGAP1, ITGB1, ITGB4, KARS1, KAT6A, KAT6B, KDM1B, KMT2C, KPNB1, KRR1, LAP3, LARS2, LASP1, LBR, LDHB, LGALS1, LMAN1, LMNA, LMNB1, LRPPRC, LSM12, MACROH2A1, MAGOH, MAT2A, MATR3, ME2, MECR, MED16, MED17, MED6, MED9, MFAP1, MRE11, MRPS22, MRPS7, MRPS9, MRRF, MRTO4, MSI2, MTA2, MYH10, MYH9, MYO1C, NAA50, NACA2, NAP1L1, NARS2, NDUFC2, NDUFS5, NELFB, NHP2, NIPBL, NKAP, NME1, NME2, NOLC1, NOP58, NPM1, NSMCE2, NSRP1, NUCLEOLIN, NUDT21, NUP153, NUP188, OGDH, OLA1, ORC1, P4HB, PABPC1, PABPN1, PARVA, PCK2, PDHA1, PDHB, PDIA3, PDIA4, PDIA6, PDS5A, PFDN5, PFN2, PGAM1, PGK1, PGM2, PHF5A, PKM, PLEC, PLIN3, POLD3, POLR2A, POLRMT, PPA2, PPIB, PPIF, PPIG, PPIL4, PPL, PPP1CA, PPP1CB, PRDX1, PRDX3, PRKCSH, PRKDC, PRP4K, PRPF19, PRPF8, PSIP1, PSMA3, PSMA4, PSMA5, PSMA6, PSMB3, PSMC2, PSMC5, PSMD3, PSMD7, PSME3, PTBP1, PTGES3, PTMA, PTMS, PUM3, PWP2, RAD21, RAE1, RAI1, RAN, RANBP1, RANBP2, RB1, RBM14, RBM5, RBMX, RCC2, RFC1, RPA1, RPL10, RPL10A, RPL11, RPL12, RPL13A, RPL14, RPL18, RPL18A, RPL19, RPL22L1, RPL23, RPL26, RPL27, RPL27A, RPL29, RPL3, RPL30, RPL32, RPL35, RPL37A, RPL38, RPL4, RPL5, RPL6, RPL7, RPL9, RPN2, RPS10, RPS11, RPS12, RPS17, RPS19, RPS20, RPS21, RPS24, RPS25, RPS3A, RPS4X, RPS7, RPSA, RTRAF, S100A10, SACM1L, SAFB, SAMHD1, SARNP, SAT1, SCP2, SDHA, SERBP1, SET, SF1, SF3A1, SFPQ, SH3PXD2B, SHMT1, SHMT2, SKIL, SKP1, SLC25A3, SLC25A4, SLC25A5, SLC25A6, SLU7, SMARCA4, SMARCA5, SMC3, SMC5, SNRNP200, SNRPA, SNRPA1, SNRPC, SNRPF, SON, SOX9, SPCS2, SPG7, SPTBN1, SRP14, SRP9, SRPRA, SRRM1, SRRM2, SRSF1, SRSF2, SRSF4, SRSF6, SRSF7, SSB, SSRP1, STIP1, SUDS3, SUPT16H, SYF2, SYNCRIP, SYNRG, TAF1B, TALDO1, TCP1, TECR, TEX10, TFG, THOC2, THRAP3, TKT, TMED10, TMED2, TMEM43, TMF1, TMPO, TNPO1, TOP1, TOP1MT, TOP2A, TPI1, TPR, TPT1, TRAP1, TRIM28, TUBB4B, TUFM, U2AF1, U2AF2, U2SURP, UBA52, UBE2I, UBE2N, UGDH, UGGT1, UTP23, VAPA, VCP, VDAC1, VDAC2, VRK1, WBP11, WDR33, WDR75, WDR82, XPC, XPO1, XRCC1, XRCC5, XRCC6, XRN2, YARS1, YBX1, YWHAE, YWHAG, YWHAQ, ZC3H13, ZC3H14, ZMAT2, ZMYM3, ZMYM4, ZRANB2
Column: oncotarget-07-53471-s006.xlsx-network_information-node2
Caption: sites exhibiting both increased and decreased modifications (Figure 9D). These data are listed in **Supplementary Table S5**

Paper: PMC5288200 (part 3 of 4)
